Gene lists read by software from the paper's tables and supplementary files (Rummagene). Names were converted to human gene symbols, whatever the organism studied; row order is not kept.

Genes (43): ARID1A, ARID1B, ASH2L, ASXL1, ASXL2, ASXL3, BAP1, BMI1, CBX2, CBX3, CBX4, CBX5, CBX7, CTBP2, DNMT1, DNMT3A, E2F6, EED, EZH1, EZH2, HTT, INO80, INO80C, INO80D, KDM2B, LARP7, MTF2, PBRM1, PCGF1, PCGF2, PHC1, PHC3, PPP1CC, PPP1R8, RBBP7, RNASEL, SCMH1, SMARCA1, SMARCA2, SMARCC2, TRIM27, USP11, ZBTB16
Column: 41598_2017_852_MOESM3_ESM.xls-100_Polycomb_and_Trithorax_Comp-Symbol
Caption: air (Fig. 5). The data for the 131 genesets is provided in Supplementary Table **S10**  Supplementary Tables S10

Genes (45): ATF3, BMI1, BMP2, CADM1, CCND2, CDC42EP1, CDH11, CDKN1A, CYP1B1, DGAT2, DKK2, EFNB1, EPHA4, EPHB3, GAS6, GATA3, GATA6, HES1, HEY1, HMGN2, HS3ST1, HS6ST2, IRS4, JUN, KCNA1, KLF4, LOX, MEIS2, MGLL, MYO5B, OTX2, PRKCH, PRKG2, RASD1, RBBP7, RIPOR1, SALL1, SATB1, SERPINB2, SLC34A2, SMOC2, TIMP3, TNFRSF19, TRPM3, TSHZ1
Column: 41598_2017_852_MOESM3_ESM.xls-101_Polycomb_and_Trithorax_Targ-Symbol
Caption: air (Fig. 5). The data for the 131 genesets is provided in Supplementary Table **S10**  Supplementary Tables S10

Genes (43): AKT1, ALMS1, ARL6, BBS1, BBS2, BBS7, CC2D2A, CCND1, CDC42, CDKN1A, CEP290, DYNC2LI1, FAT4, FUZ, FZD1, GLI2, GLI3, GLIS2, GSK3B, IFT172, IFT20, IFT80, INTU, IQCB1, KIF3B, LRP2, MAPK1, MKKS, MKS1, MTOR, NPHP1, NPHP3, PKD1, PKD2, PRKCA, PTCH1, RHOA, RPGRIP1L, SMO, TMEM67, TSC1, VANGL2, WWTR1
Column: 41598_2017_852_MOESM3_ESM.xls-102_Primary_Cilia-Symbol
Caption: air (Fig. 5). The data for the 131 genesets is provided in Supplementary Table **S10**  Supplementary Tables S10

Genes (42): ACACA, AKT1, BCL2, CAMKK1, CASP3, CAV1, CAV2, CCND1, CCND2, CDH1, CREB1, DAXX, DKK3, DLC1, EGFR, FASN, FOXO1, GPX3, GSTP1, HMGCR, INTS6, KLHL13, MAPK1, MGMT, NFKB1, NKX3-1, NRIP1, PDPK1, PES1, PPP2R1B, PRKAB1, PTGS1, PTGS2, RBM39, SEPTIN7, SFRP1, SUPT7L, TIMP3, TMPRSS2, TNFRSF10D, VEGFA, ZNF185
Column: 41598_2017_852_MOESM3_ESM.xls-103_Prostate_Cancer-Symbol
Caption: air (Fig. 5). The data for the 131 genesets is provided in Supplementary Table **S10**  Supplementary Tables S10

Genes (39): ACP1, ACP2, CDC14A, CDC14B, CDC25A, CDC25B, ILKAP, PPEF1, PPM1B, PPM1F, PPP1CA, PPP1CB, PPP2CA, PPP2CB, PPP3CA, PPP3CC, PPP5C, PTP4A1, PTP4A2, PTPN11, PTPN14, PTPN2, PTPN21, PTPN22, PTPN3, PTPN6, PTPRB, PTPRF, PTPRG, PTPRH, PTPRJ, PTPRK, PTPRM, PTPRN2, PTPRS, PTPRT, PTPRU, PTPRZ1, SSH1
Column: 41598_2017_852_MOESM3_ESM.xls-104_Protein_Phosphatases-Symbol
Caption: air (Fig. 5). The data for the 131 genesets is provided in Supplementary Table **S10**  Supplementary Tables S10

Genes (37): BAX, BCL2, BCL2L1, BIRC3, BMP2, BMP4, BRCA1, CCL20, CCND1, CDK2, CDKN1A, CDKN2B, EGR1, FAS, FASN, FN1, HK2, IKBKB, IL1A, IL4R, JUN, LEF1, MDM2, MMP10, MMP7, NFKB1, NRIP1, ODC1, PMEPA1, PRKCA, PRKCE, PTCH1, PTGS2, TANK, TFRC, TP53I3, VEGFA
Column: 41598_2017_852_MOESM3_ESM.xls-105_Signal_Transduction-Symbol
Caption: air (Fig. 5). The data for the 131 genesets is provided in Supplementary Table **S10**  Supplementary Tables S10

Genes (49): ACVR2B, ADRB2, AGRN, AKT1, AKT2, BCL2, BMP4, CAMK2G, CAPN3, CASP3, CAV1, CRYAB, CTNNB1, DAG1, DMD, DMPK, DYSF, FBXO32, FGF2, FOXO1, FOXO3, HDAC5, HK2, IGFBP5, IKBKB, IL1B, LMNA, MAPK1, MAPK3, MAPK8, MB, MEF2C, MMP9, NFKB1, NOS2, PAX7, PDK4, PPARGC1A, PPARGC1B, PPP3CA, PRKAA1, PRKAB2, PRKAG1, RHOA, TNNC1, TNNI2, TNNT1, TNNT3, UTRN
Column: 41598_2017_852_MOESM3_ESM.xls-106_Skeletal_Muscle_Myogenesis-Symbol
Caption: air (Fig. 5). The data for the 131 genesets is provided in Supplementary Table **S10**  Supplementary Tables S10

Genes (31): ADAR, ALDH1A1, ALDH2, BMP2, CCND1, CCND2, CCNE1, CD3D, CD4, CD44, CDC42, CDH1, CDH2, CTNNA1, DLL1, DVL1, EP300, FGF2, FZD1, GJA1, GJB2, HDAC2, HSPA9, ISL1, JAG1, KRT15, MME, NCAM1, NOTCH1, NOTCH2, PARD6A
Column: 41598_2017_852_MOESM3_ESM.xls-107_Stem_Cell-Symbol
Caption: air (Fig. 5). The data for the 131 genesets is provided in Supplementary Table **S10**  Supplementary Tables S10

Genes (52): ACVR1, ACVR1B, ACVR2B, BCL9, BCL9L, BMPR1B, BMPR2, CREBBP, CTNNB1, E2F5, EP300, FGFR2, FGFR3, FZD1, FZD2, FZD4, FZD5, FZD6, FZD7, GLI2, GLI3, IL6ST, LEF1, LIFR, LRP6, LTBP1, LTBP2, LTBP3, NFAT5, NFATC1, NFATC2, NFATC4, NOTCH1, NOTCH2, NOTCH3, PSEN1, PTCH1, PYGO2, RBL2, RGMA, SMAD3, SMAD4, SMAD7, SMAD9, SMO, STAT3, TCF7L1, TCF7L2, TGFBR2, TGFBR3, TGFBRAP1, VANGL2
Column: 41598_2017_852_MOESM3_ESM.xls-108_Stem_Cell_Signaling-Symbol
Caption: air (Fig. 5). The data for the 131 genesets is provided in Supplementary Table **S10**  Supplementary Tables S10

Genes (21): CRIPTO, EZH2, FOXA1, FOXP1, FOXP2, GATA6, GLI2, ISL1, JUN, KLF2, KLF4, NFATC1, NOTCH2, NR2F2, PCNA, RUNX1, SOX9, STAT1, STAT3, WRN, ZFPM2
Column: 41598_2017_852_MOESM3_ESM.xls-109_Stem_Cell_Transcription_Fac-Symbol
Caption: air (Fig. 5). The data for the 131 genesets is provided in Supplementary Table **S10**  Supplementary Tables S10

Genes (53): CANX, CAT, CCT2, CCT3, CCT4, CCT5, CCT7, CCT8, CLU, CRYAB, CYP1A1, CYP1A2, CYP1B1, CYP2F1, CYP4A11, CYP4B1, DNAJA1, DNAJA2, DNAJA3, DNAJA4, DNAJB1, DNAJB11, DNAJB2, DNAJB6, DNAJB9, DNAJC7, DNAJC8, DNAJC9, EPHX2, FMO1, FMO5, GPX1, GPX2, GSR, GSTA1, GSTA5, HMOX1, HMOX2, HOPX, HSPA12A, HSPA2, HSPA4, HSPA5, HSPA8, HSPA9, HSPD1, HSPE1, SERPINH1, SOD1, SOD2, ST13, TCP1, XDH
Column: 41598_2017_852_MOESM3_ESM.xls-110_Stress_Response_to_Cellular-Symbol
Caption: air (Fig. 5). The data for the 131 genesets is provided in Supplementary Table **S10**  Supplementary Tables S10

Genes (40): AKT1, ARC, BDNF, CAMK2G, CDH2, CREB1, CREM, EGR1, EPHB2, GRIP1, GRM1, GRM5, GRM7, HOMER1, JUN, KIF17, KLF10, MAPK1, MMP9, NCAM1, NFKB1, NFKBIB, NGFR, NR4A1, NTF3, PCDH8, PICK1, PLAT, PLCG1, PPP1CA, PPP1CC, PPP2CA, PPP3CA, PRKCA, RGS2, RHEB, SRF, SYNPO, TIMP1, YWHAQ
Column: 41598_2017_852_MOESM3_ESM.xls-111_Synaptic_Plasticity-Symbol
Caption: air (Fig. 5). The data for the 131 genesets is provided in Supplementary Table **S10**  Supplementary Tables S10

Genes (30): CDK2, CDK4, DGKA, FAS, FOXP1, FOXP2, GATA3, HDAC9, ICOS, IL13, IL15, IL1A, IL7R, ING4, ITCH, JAK1, JUN, LGALS3, MEF2A, NFATC1, NFATC2, NFKB1, NOTCH1, PTGER2, PTGS2, STAT3, TNFRSF10A, TNFRSF14, TNFRSF4, TNFSF10
Column: 41598_2017_852_MOESM3_ESM.xls-112_T-cell_Anergy_and_Immune_To-Symbol
Caption: air (Fig. 5). The data for the 131 genesets is provided in Supplementary Table **S10**  Supplementary Tables S10

Genes (22): CD3D, CD3G, CD4, CD81, CX3CL1, FAS, HDAC4, HDAC5, HDAC9, IFNGR1, IFNGR2, IGBP1, IL13, IL4R, KIF13B, KLF6, NCK1, NCK2, PRLR, TLR2, TLR4, TLR6
Column: 41598_2017_852_MOESM3_ESM.xls-113_T_Cell_and_B_Cell_Activatio-Symbol
Caption: air (Fig. 5). The data for the 131 genesets is provided in Supplementary Table **S10**  Supplementary Tables S10

Genes (29): CCL5, CHD7, FOSL1, GATA3, HOPX, ICOS, ID2, IKZF2, IL13, IL1R1, IL1R2, IL33R, IL4R, JAK1, KIF2C, MAF, MYB, NFATC1, NFATC2, NR4A1, PKD2, RORC, RUNX1, STAT1, STAT4, TGIF1, TLR4, TLR6, TP53INP1
Column: 41598_2017_852_MOESM3_ESM.xls-114_T_Helper_Cell_Differentiati-Symbol
Caption: air (Fig. 5). The data for the 131 genesets is provided in Supplementary Table **S10**  Supplementary Tables S10

Genes (45): ABL1, AKT1, BCL2, CDK2, CHEK1, DCLRE1B, DKC1, EGF, ERCC1, HAT1, HSP90AA1, MRE11, MSH2, MSH3, NBN, NHP2, NOP10, PINX1, POT1, PPP2R1B, PRKCA, PRKCB, PRKDC, PTGES3, PURA, RAD17, RAD50, RAPGEF1, SIRT2, SIRT6, SMAD3, SMG6, SNRPN, SSB, STN1, SUN1, TEP1, TERF1, TINF2, TNKS, TP53BP1, TPP1, WRAP53, XRCC5, XRCC6
Column: 41598_2017_852_MOESM3_ESM.xls-115_Telomeres_and_Telomerase-Symbol
Caption: air (Fig. 5). The data for the 131 genesets is provided in Supplementary Table **S10**  Supplementary Tables S10

Genes (18): AQP1, CDH5, COMP, CTSK, CYP27B1, GAD1, GALC, ISL1, KDR, KRT10, KRT14, MAFB, NR2F2, NRP1, PDE6B, PROX1, SFTPB, TAGLN
Column: 41598_2017_852_MOESM3_ESM.xls-116_Terminal_Differentiation_Ma-Symbol
Caption: air (Fig. 5). The data for the 131 genesets is provided in Supplementary Table **S10**  Supplementary Tables S10

Genes (35): ACVR1, BAMBI, BMP2, BMP4, BMPR1B, BMPR2, CDC25A, CDKN1A, CDKN2B, COL1A2, COL3A1, CST3, FKBP1B, FST, GDF7, HIPK2, ID2, INHBB, ITGB5, ITGB7, JUN, LTBP1, LTBP2, NBL1, RUNX1, SERPINE1, SMAD3, SMAD4, STAT1, TGFB2, TGFBI, TGFBR3, TGFBRAP1, TGIF1, TSC22D1
Column: 41598_2017_852_MOESM3_ESM.xls-117_TGFB_BMP_Signaling-Symbol
Caption: air (Fig. 5). The data for the 131 genesets is provided in Supplementary Table **S10**  Supplementary Tables S10

Genes (53): ACTA2, ACVR1, ATF3, ATF4, BACH1, BCL2L1, BDNF, BHLHE40, BRD2, CDC6, CREB1, CREBBP, CRYAB, CTNNB1, DNAJA1, E2F4, EMP1, EP300, EPHB2, FN1, FURIN, GADD45B, GLI2, GTF2I, HERPUD1, HES1, HEY1, HMOX1, ID2, ID3, KLF10, MAPK8, MMP2, NFIB, NFKBIA, NOTCH1, PDGFA, PPARA, PTGS2, PTHLH, PTK2B, RARA, RHOA, RUNX1, S100A8, SERPINE1, SMAD3, SREBF2, TGFB2, TGFBR2, TNFSF10, TXNIP, VEGFA
Column: 41598_2017_852_MOESM3_ESM.xls-118_TGFB_Signaling_Targets-Symbol
Caption: air (Fig. 5). The data for the 131 genesets is provided in Supplementary Table **S10**  Supplementary Tables S10

Genes (25): CCL5, CD4, CREBBP, GATA3, GLMN, ICOS, IL13, IL15, IL1R1, IL1R2, IL4R, JAK1, LAG3, MAF, MAPK8, NFATC1, NFATC2, PCGF2, SPP1, STAT1, STAT4, TLR4, TLR6, TMED1, TNFSF4
Column: 41598_2017_852_MOESM3_ESM.xls-119_Th1-Th2-Th3-Symbol
Caption: air (Fig. 5). The data for the 131 genesets is provided in Supplementary Table **S10**  Supplementary Tables S10

Genes (29): CACYBP, CCL20, CCL22, CD3D, CD3G, CD4, CX3CL1, CXCL6, GATA3, ICOS, IL13, IL15, IL17C, IL1B, IL23A, IL23R, IL7R, ISG20, JAK1, MMP3, MMP9, NFATC2, NFKB1, RORC, SOCS3, STAT3, STAT4, TLR4, TRAF6
Column: 41598_2017_852_MOESM3_ESM.xls-120_Th17_for_Autoimmunity_and_I-Symbol
Caption: air (Fig. 5). The data for the 131 genesets is provided in Supplementary Table **S10**  Supplementary Tables S10

Genes (39): CASP8, CD14, CHUK, EIF2AK2, FADD, HMGB1, HRAS, HSPD1, IKBKB, IL1A, IL1B, IRAK1, IRF3, JUN, LY96, MAP2K4, MAP3K1, MAP4K4, MAPK8, MAPK8IP3, MYD88, NFKB1, NFKB2, NFKBIA, NR2C2, PELI1, PPARA, PRKRA, PTGS2, SARM1, TBK1, TLR2, TLR3, TLR4, TLR6, TNFRSF1A, TRAF6, UBE2N, UBE2V1
Column: 41598_2017_852_MOESM3_ESM.xls-121_Toll-Like_Receptor_Signalin-Symbol
Caption: air (Fig. 5). The data for the 131 genesets is provided in Supplementary Table **S10**  Supplementary Tables S10

Genes (37): ARNT, ATF3, ATF4, CEBPG, CREB1, CREBBP, CTNNB1, E2F1, E2F6, EGR1, ETS1, ETS2, FOXO1, GATA3, GTF2B, HIF1A, JUN, MEF2A, MEF2C, MYB, NFAT5, NFATC1, NFATC2, NFATC4, NFKB1, POU2AF1, PPARA, SMAD4, SMAD9, STAT1, STAT2, STAT3, STAT4, TBP, TCF7L2, TFAP2A, TGIF1
Column: 41598_2017_852_MOESM3_ESM.xls-122_Transcription_Factors-Symbol
Caption: air (Fig. 5). The data for the 131 genesets is provided in Supplementary Table **S10**  Supplementary Tables S10

Genes (39): BRMS1, CD44, CD82, CDH1, CDH11, CDH6, CHD4, CTBP1, CTNNA1, CTSK, EPHB2, FN1, FXYD5, HRAS, HTATIP2, IL1B, MCAM, MDM2, MET, METAP2, MGAT5, MMP10, MMP2, MMP3, MMP7, MMP9, MTSS1, NF2, NME1, NME4, PLAUR, RPSA, SET, SMAD4, TCF20, TIMP3, TIMP4, TNFSF10, VEGFA
Column: 41598_2017_852_MOESM3_ESM.xls-123_Tumor_Metastasis-Symbol
Caption: air (Fig. 5). The data for the 131 genesets is provided in Supplementary Table **S10**  Supplementary Tables S10

Genes (43): ARHGDIB, BAG4, CASP3, CASP8, CHUK, CRADD, DFFA, DUSP1, EDA2R, ELP1, FADD, FAS, IKBKB, IKBKG, JUN, LMNA, LMNB1, MAP2K4, MAP3K1, MAPK8, NFKB1, NFKBIA, NGFR, PAK2, PRKDC, SPTAN1, TANK, TNFAIP3, TNFRSF10A, TNFRSF10C, TNFRSF10D, TNFRSF11A, TNFRSF11B, TNFRSF14, TNFRSF19, TNFRSF1A, TNFRSF21, TNFRSF25, TNFRSF4, TNFSF10, TNFSF4, TNFSF9, TRAF3
Column: 41598_2017_852_MOESM3_ESM.xls-124_Tumor_Necrosis_Factor__TNF-Symbol
Caption: air (Fig. 5). The data for the 131 genesets is provided in Supplementary Table **S10**  Supplementary Tables S10

Genes (47): ANAPC11, BRCA1, CBL, COP1, CUL1, CUL2, CUL3, CUL4A, CUL4B, CUL5, CUL7, DZIP3, FBXO3, FBXO4, FBXW9, HECW2, HERC5, HUWE1, MARCHF5, MDM2, MUL1, NAE1, NEDD8, PRKN, RNF123, SAE1, STUB1, UBA2, UBA3, UBA6, UBE2A, UBE2D1, UBE2D2, UBE2D3, UBE2E1, UBE2E2, UBE2E3, UBE2H, UBE2J1, UBE2L3, UBE2M, UBE2N, UBE2T, UBE2W, UBR1, UBR2, VHL
Column: 41598_2017_852_MOESM3_ESM.xls-125_Ubiquitination__Ubiquitylat-Symbol
Caption: air (Fig. 5). The data for the 131 genesets is provided in Supplementary Table **S10**  Supplementary Tables S10

Genes (47): AMFR, ATF4, ATF6, ATF6B, BAX, CANX, CCT4, CCT7, CREB3, DDIT3, DERL1, DERL2, DNAJB2, DNAJB9, DNAJC10, DNAJC3, EDEM1, EDEM3, EIF2A, EIF2AK3, ERN2, ERP44, GANC, HERPUD1, HSPA2, HSPA4, HSPA5, HTRA2, MAPK10, MAPK8, MBTPS1, PFDN2, PFDN5, PPIA, RNF139, RNF5, RPN1, SEC62, SEL1L, SREBF2, TCP1, TOR1A, UBXN4, UFD1, USP14, VCP, XBP1
Column: 41598_2017_852_MOESM3_ESM.xls-126_Unfolded_Protein_Response-Symbol
Caption: air (Fig. 5). The data for the 131 genesets is provided in Supplementary Table **S10**  Supplementary Tables S10

Genes (42): AKT1, AKT2, AKT3, ARNT, CASP9, CAV1, CDC42, FLT1, GRB2, HIF1A, HRAS, HSP90AA1, KDR, MAPK1, MAPK12, MAPK3, MAPKAPK3, NFAT5, NFATC1, NFATC2, NFATC4, NRAS, NRP1, PDGFC, PGF, PIK3CD, PIK3R1, PLA2G12A, PLA2G4A, PLA2G6, PLCG1, PPP3CA, PPP3CC, PRKCA, PRKCB, PTGS2, SHC2, SPHK1, VEGFA, VEGFB, VEGFC, VEGFD
Column: 41598_2017_852_MOESM3_ESM.xls-127_VEGF_Signaling-Symbol
Caption: air (Fig. 5). The data for the 131 genesets is provided in Supplementary Table **S10**  Supplementary Tables S10

Genes (41): BCL9, CCND1, CCND2, CCND3, CSNK1A1, CSNK1D, CSNK2A1, CTBP1, CTBP2, CTNNB1, CXXC4, DVL1, EP300, FBXW11, FBXW2, FOSL1, FZD1, FZD2, FZD4, FZD5, FZD6, FZD7, GSK3B, JUN, KREMEN1, LEF1, LRP6, PORCN, PPP2CA, PYGO1, RHOU, SFRP1, TCF7L1, TLE2, TLE5, WNT10A, WNT16, WNT3A, WNT4, WNT5B, WNT6
Column: 41598_2017_852_MOESM3_ESM.xls-128_WNT_Signaling_Pathway-Symbol
Caption: air (Fig. 5). The data for the 131 genesets is provided in Supplementary Table **S10**  Supplementary Tables S10

Genes (47): AHR, ANTXR1, AXIN2, BIRC5, BMP4, CCN2, CCND1, CCND2, CD44, CDH1, CDON, CUBN, DPP10, EFNB1, EGFR, EGR1, ETS2, FGF20, FGF9, FN1, FOSL1, FST, FZD7, GDNF, GJA1, ID2, IRS1, JAG1, LEF1, LRP1, MET, MMP2, MMP7, MMP9, NRCAM, NRP1, PLAUR, PTCH1, PTGS2, RUNX2, SMO, SOX9, TCF4, TCF7L1, TCF7L2, VEGFA, WNT3A
Column: 41598_2017_852_MOESM3_ESM.xls-129_WNT_Signaling_Targets-Symbol
Caption: air (Fig. 5). The data for the 131 genesets is provided in Supplementary Table **S10**  Supplementary Tables S10

Genes (39): ACTA2, ANGPT1, CCN2, CDH1, COL1A2, COL3A1, COL5A1, CTNNB1, CTSK, EGF, EGFR, F3, FGF2, HBEGF, IL1B, IL6ST, ITGA3, ITGA6, ITGAV, ITGB1, ITGB5, MAPK1, MAPK3, MIF, MMP2, MMP7, MMP9, PDGFA, PLAT, PLAUR, PTGS2, RHOA, SERPINE1, STAT3, TAGLN, TGFA, TGFBR3, TIMP1, VEGFA
Column: 41598_2017_852_MOESM3_ESM.xls-130_Wound_Healing-Symbol
Caption: air (Fig. 5). The data for the 131 genesets is provided in Supplementary Table **S10**  Supplementary Tables S10

Genes (542): ABCA3, ABCC3, ABCC4, ABCC6, ABI3BP, ACE, ACSBG1, ACTBL2, ADAMTS1, ADAMTS12, ADAMTS9, ADARB2, ADCY2, ADCY5, ADGRA1, ADGRB2, ADGRF1, ADGRF5, ADGRL1, ADGRL3, ADH4, AGR2, AKAP12, AKR1B10, AKR1B15, ALAS1, ALDH2, ALOX15, ALOX5, ANGPTL7, ANK2, ANKH, ANKRD1, ANKRD22, ANOS1, ANPEP, AOC1, AOX1, AP4B1, APBA1, APELA, APOB, AQP4, AQP7, ARC, ARHGAP33, ARHGAP6, ARL14, ARTN, ASB9, ATOH8, ATP10B, ATP12A, AZU1, BCL2L15, BEND5, BEST1, BEST4, BHLHA15, BMP15, BMX, BNC2, BOC, BPI, BPIFA2, BTNL9, C16orf89, C22orf15, C4BPB, C5AR2, C6, CA12, CABYR, CACNG4, CAGE1, CALN1, CAMP, CAPN6, CAPN9, CATSPERD, CBS, CCBE1, CCDC102A, CCDC141, CCDC8, CCL17, CCL22, CCL26, CCN1, CCN2, CCND2, CCRL2, CD200, CD200R1L, CDC6, CDH12, CEACAM1, CEACAM3, CEACAM5, CEACAM6, CELF2, CFAP157, CFAP65, CHAC2, CHAD, CHP2, CHRM3, CHRNG, CIB2, CKLF-CMTM1, CLCNKA, CLDN10, CLDN18, CLNK, CNGA4, CNGB1, CNNM1, CNTD1, CNTNAP2, COL18A1, COL1A2, COL3A1, COL4A6, COL5A1, COL8A1, CORO1A, CORO2B, CPA4, CRACD, CRCT1, CREG2, CRIPTO, CROCC, CRYM, CTF1, CTH, CX3CL1, CXCL13, CXCL8, CYGB, CYP1A1, CYP1B1, CYP26C1, CYP2A13, CYP2W1, CYP4F11, CYP4F2, CYSRT1, CYYR1, DAB1, DACT2, DAPL1, DCDC2B, DCT, DGKG, DIO1, DKK4, DMD, DNAH1, DNAH10, DNAH5, DNAI2, DOCK11, DOCK2, DPP10, DPYS, DPYSL2, DSCAML1, DUOX2, DUOXA2, DYSF, EBF4, EDA2R, EEF1A2, EFEMP1, EFHD1, EFNB3, EGFL6, ELAPOR1, ELFN2, ELN, EMILIN2, EMILIN3, ENOX1, EPGN, ERMN, EVI2B, FAM107A, FAM43A, FBLN1, FBLN2, FBXL16, FBXO17, FCN2, FGF13, FGF14, FGF20, FGFBP1, FIBIN, FMNL1, FMO1, FOSL1, FOXA3, FOXI2, FOXI3, FRAS1, FTH1, FTL, FYB1, G6PD, GAL3ST2, GALE, GALNT5, GAPDH, GBP2, GDF15, GDF7, GDNF, GEM, GJA4, GLI2, GNMT, GPER1, GPR146, GPR161, GPR37L1, GPX2, GRM5, HBEGF, HCAR1, HCAR2, HCN4, HEPACAM2, HES5, HEYL, HGD, HHATL, HIF3A, HMCN2, HMOX1, HP, HPCAL4, HPGD, HPSE2, HPX, HR, HRH1, HSD17B13, HSPA6, HSPB8, HTR1F, HTR3A, IER3, IGFBP5, IGFBP6, IHO1, IL19, IL1A, IL1B, IL1RN, IL33R, IL36G, IL36RN, IL7R, INA, INPP5J, IQCN, IRS4, ITGB7, ITM2A, JPH2, JPH3, KCNF1, KCNK15, KCNMA1, KDR, KHDRBS2, KIF26B, KIT, KLF12, KLHDC8A, KNDC1, KRT14, KRT16, KRT40, KY, KYNU, LBH, LGR5, LMCD1, LRP2, LRRC26, LRRC66, LSAMP, LTBP1, LY6H, LY96, MACROD2, MAN1C1, MAOB, ME1, MEGF6, MEP1A, MFAP4, MGAM, MGST1, MILR1, MME, MMP10, MND1, MPP2, MS4A8, MSI1, MT1G, MTUS2, MUCL1, MXRA5, MYCBPAP, MYCN, MYO16, NAP1L2, NCAM1, NCKAP5, NDRG4, NECAB1, NEGR1, NEU4, NEURL1, NHSL2, NIBAN3, NKAIN3, NKX6-3, NOS2, NOTUM, NOX5, NPIPA5, NPL, NPNT, NQO1, NR2E3, NUAK1, NWD1, OLFML2B, OLFML3, OMD, OR7A5, OR7C1, OSGIN1, P2RY6, PADI1, PALM, PALM3, PAMR1, PANX2, PAPLN, PAPPA, PCDH11X, PCDH19, PCDHB1, PDE11A, PDE1A, PDE1C, PDE4C, PDE8B, PDP1, PDZRN4, PENK, PEX5L, PGF, PHLDB2, PHOSPHO1, PHYHIP, PIEZO2, PLA2G7, PLAT, PLAUR, PLCXD2, PLEKHB1, PLEKHD1, PLEKHG4B, PLK3, PLPPR3, PNMA6A, PNMT, PNPLA7, POLE2, PPM1L, PPP2R2B, PRKCA, PRKN, PRMT8, PROCR, PROS1, PRR18, PRSS3, PTGES, PTGR1, PTGS1, PTGS2, PTPN22, PTPRH, PTPRT, PTPRZ1, RAB44, RAET1L, RALYL, RARRES1, RASD1, RELT, REN, RET, RGN, RGS7BP, RHCG, RNF224, RORC, RPE65, RPTN, RTN4RL1, RYR3, S100A12, S100A2, S100A7, S100A8, S100A9, SCARA3, SCEL, SCN1B, SCN4B, SCUBE3, SDCBP2, SDK1, SDK2, SEC14L3, SELP, SEMA5A, SERPINA5, SERPINB13, SERPINB4, SERPIND1, SERPINE1, SFN, SFRP1, SFTPB, SH3RF3, SHISA9, SHOC1, SIAH3, SLAMF7, SLC14A1, SLC16A11, SLC16A12, SLC16A14, SLC16A4, SLC16A6, SLC23A1, SLC24A3, SLC2A9, SLC3A2, SLC5A9, SLC7A11, SLC7A5, SLC8A1, SLCO1A2, SLCO2A1, SLIT1, SLIT3, SMAD9, SOCS3, SORCS2, SOSTDC1, SOX15, SOX5, SPATA12, SPINK4, SPP1, SPRR1A, SPRR1B, SPRR3, SQSTM1, SRCIN1, SRMS, SRPX2, SSC4D, ST3GAL5, STAB2, STK32A, STRIP2, SULT2B1, SVOP, SYNE3, SYTL5, TACR1, TAGLN3, TALDO1, TBXAS1, TCN1, TDO2, TENM4, TFRC, TGM7, TIAM1, TIMP1, TIMP3, TMEM178A, TMEM63C, TMPRSS11F, TMPRSS3, TMSB15A, TMT1A, TNFRSF10C, TNFRSF10D, TNS3, TREM2, TRHDE, TRPC6, TTC28, TTYH1, TUBA4A, TXN, UCHL1, UGT2A1, ULBP2, UNC79, UPP1, VAMP7, VCX3B, VEPH1, VSIG10L, WDR86, WFDC10B, WFDC6, WNK2, WNT16, XYLT1, ZBED2, ZC3H12B, ZDHHC11, ZDHHC19, ZNF385D, ZNF69, ZNF853
Column: 41598_2017_852_MOESM2_ESM.xls-S1_3R4F_24hrs-Unnamed_2
Caption: at pFDR < 0.05. The full list of RNAs is given in Supplementary Tables **S1**  Supplementary Tables S1 to S9

Genes (155): ABI3BP, ADAMTS9, ADGRL3, ADM2, AKR1D1, ANKH, ANKRD1, ANKRD22, APOBEC3A, APOBEC3H, ASXL3, ATOH8, AXL, BCL2L15, BRINP1, BTNL9, CACNA2D1, CDH11, CDH2, CDH6, CHAC1, CHRM3, CLCA4, CLDN10, CNTNAP1, COL12A1, COL18A1, COL1A2, COL3A1, COL4A4, COL5A1, COL8A1, CORO2B, CSTA, CXCL8, CYP1A1, CYP1B1, CYP27C1, CYP2W1, CYYR1, DACT2, DEPDC1, ELN, EPHB2, FAM124A, FAM20A, FAT3, FAT4, FBLN1, FBLN2, FGFBP1, FIGN, FSTL4, FZD2, GDF15, GDF7, GGT1, GGTA1, GHR, GLDN, GPER1, GPNMB, GSDMA, HAS2, HEG1, HOPX, HPCAL4, IL19, IL1A, IL1B, IL1R2, IL33, ITGB7, KCNMA1, KIF7, KRT14, KRT16, KRT6B, LAMB1, LGALS7B, LGR5, LGR6, LMO3, LSAMP, LTBP2, MCAM, MFAP4, MKI67, MTUS2, MXRA5, NCAM1, NID1, NPNT, NUAK1, OASL, OLFML2B, PADI1, PALM3, PAPLN, PAPPA, PDGFD, PDZRN4, PENK, PID1, PIEZO2, PLXDC2, PMEPA1, POLR2J2, PRICKLE1, PRRT2, PSAT1, PTPRB, RARRES1, ROBO2, S100A12, S100A2, S100A7, S100A8, S100A9, S100P, SAMD5, SCEL, SCUBE3, SDK2, SEMA6A, SERPINB3, SERPINB4, SKA1, SLC47A1, SLC7A11, SLCO1A2, SORCS2, SPARC, SPEG, SPINK4, SPINK6, SPINK7, SPRR3, STATH, STC2, STRC, SYTL5, TACR1, TCN1, TENM3, TGFB2, TLE6, TMEM156, TMPRSS11F, TREM2, TRPC6, UCHL1, UGT2B15, WIPF1, ZBED2
Column: 41598_2017_852_MOESM2_ESM.xls-S4_3R4F_48hrs-Unnamed_2
Caption: at pFDR < 0.05. The full list of RNAs is given in Supplementary Tables **S1**  Supplementary Tables S1 to S9

Genes (312): ABI3BP, ACE, ADAMTS1, ADAMTS9, ADARB2, ADCY2, ADGRA1, ADGRL3, ADH4, ADRA1B, AGR2, AHRR, AKR1B10, AKR1B15, ANK2, ANKH, ANKRD1, ANKRD22, ANOS1, ANPEP, AOX1, APELA, APOBEC3A, APOBEC3H, ARHGAP33, ARTN, ATOH8, ATP12A, BCL2L15, BEST1, BEST4, BTNL9, C4BPB, C5AR2, CA2, CAMK4, CAPN3, CAPN6, CCL26, CCN1, CCRL2, CD200, CD200R1L, CDH6, CDH7, CEACAM1, CEACAM3, CEACAM5, CEACAM6, CELF2, CGB7, CHAD, CHRM3, CHRNG, CLDN10, CNGB1, CNTNAP2, COL18A1, COL1A2, COL3A1, COL5A1, COL8A1, CORO2B, CPXM1, CRCT1, CREG2, CROCC, CSTA, CX3CL1, CXCL13, CXCL8, CYP1A1, CYP1B1, CYP2W1, CYP4F11, CYSRT1, CYYR1, DACT2, DCT, DDC, DGKG, DKK4, DMBX1, DMC1, DOK6, DPYS, DRD1, DSG1, DUOXA2, EEF1A2, EFHD1, ELAPOR1, ELN, ENOX1, EPB41L3, EPGN, EVI2B, FAM124A, FAT3, FAT4, FBLN1, FBLN2, FGFBP1, FMO1, FN1, FOSL1, FOXA3, FOXI2, FOXI3, FRAS1, FRRS1L, FSTL4, FTH1, FTL, FZD2, G6PD, GDF15, GDF7, GDNF, GFRA3, GGT1, GLDN, GPER1, GPR146, GPR15LG, GPR161, GPX2, GUCY1A2, HAS2, HBEGF, HCAR1, HCN4, HIF3A, HMOX1, HOPX, HP, HPCAL4, HPSE2, HR, HTR1F, HTR3A, ICOS, IGFBP5, IGFBP6, IL19, IL1A, IL1B, IL1R2, IL33R, IL36A, IL36G, IL36RN, IL7R, INPP5J, ITGB7, KCNF1, KCNH1, KCNJ6, KCNMA1, KHDRBS2, KIF26B, KIT, KLK6, KRT14, KRT16, KRT40, KRT6B, KRT6C, LGR5, LGR6, LINGO4, LMO3, LRP2, LRRC66, LSAMP, MACROD2, MAN1C1, MAPK4, MEGF6, MFAP4, MILR1, MKI67, MPP2, MRGPRX3, MT1G, MTUS2, MXRA5, MYCN, NCAM1, NECAB1, NEGR1, NEU4, NID1, NKAIN3, NOTUM, NOX1, NPNT, NTF3, NUAK1, OASL, OLFML2B, OLFML3, OMD, OPCML, OR7A5, OR7C1, PADI1, PALM, PALM3, PAPLN, PAPPA, PCDH19, PDE11A, PDZRN4, PENK, PHOSPHO1, PHYHIP, PIEZO2, PLCXD2, PLEK, PLEKHD1, PLXDC2, PNMT, PPP2R2B, PRKN, PRRT2, PRSS3, PTPN22, PTPRH, RARRES1, RASD1, REN, RHCG, RNF224, ROBO2, RPTN, RYR3, S100A12, S100A2, S100A7, S100A8, S100A9, S100P, SAMD5, SCEL, SCN1B, SCUBE3, SCX, SDCBP2, SDK2, SEC14L3, SERPINA5, SERPINB13, SERPINB3, SERPINB4, SERPIND1, SERPINE1, SFN, SFRP1, SHISA9, SIAH3, SLC16A12, SLC16A6, SLC23A1, SLC24A3, SLC3A2, SLC47A1, SLC5A9, SLC7A11, SLC7A5, SLCO1A2, SLIT3, SMAD9, SORCS2, SOSTDC1, SPARC, SPATA12, SPINK4, SPINK6, SPINK7, SPP1, SPRR1A, SPRR1B, SPRR3, ST3GAL5, STATH, STC2, STRC, STRIP2, SYTL5, TACR1, TCN1, TENM3, TFRC, TIMP1, TM6SF1, TMEM156, TMEM204, TMPRSS11F, TNS3, TREM2, TRHDE, TRPC6, TXN, UCHL1, UGT2B15, UPP1, WNK2, WNT16, ZBED2, ZDHHC19, ZFPM2
Column: 41598_2017_852_MOESM2_ESM.xls-S7_3R4F_adj_time-Unnamed_2
Caption: at pFDR < 0.05. The full list of RNAs is given in Supplementary Tables **S1**  Supplementary Tables S1 to S9

Genes (47): ACTBL2, ADH6, ALS2CL, AQP3, ARRDC4, AZIN1, CHL1, COL28A1, DDIT4L, DUSP1, E2F1, EGR1, ENPP3, ENPP5, F3, FAAH2, FAIM2, FAM222A, FBP1, FGF14, FOSB, FTH1, HERC5, HMGN4, HR, HSD17B2, KCNJ16, LAG3, LAMA2, MAN1C1, MMP7, MT1E, NEU4, NR4A1, NUP50, PDZK1IP1, PTN, RNF152, RYR3, SERPINB3, SHISA2, SLC25A13, SLC4A4, TFRC, UBXN10, VEGFA, WNK2
Column: 41598_2017_852_MOESM2_ESM.xls-S8_ePen_1_7_adj_time-Unnamed_2
Caption: at pFDR < 0.05. The full list of RNAs is given in Supplementary Tables **S1**  Supplementary Tables S1 to S9

Genes (101): ACTR3, ADH1C, ADH6, AGO2, ALDH9A1, ALPK3, ALS2CL, ANKRD52, ANPEP, APOE, ATF7, AZIN1, CAPN8, CBFA2T2, CELSR2, CHL1, CMPK1, CNNM1, COPB1, CP, CTNNB1, CYP2S1, DDIT4L, ENPP3, EP300, EPPK1, F5, FAIM2, FBP1, FGF14, FUBP1, GCLC, GNA14, GSTA1, H3-3B, HECTD4, HMGCR, HMGN2, HMGN4, HR, HSD17B2, IDI1, IL33, IQSEC1, KANK2, KCNK5, KCTD12, KDM5B, KMT2D, KRT15, LXN, MAN1C1, MT1E, MTCL2, NAMPT, NBEAL2, NOL4L, NYNRIN, OBSCN, ODAD2, OSBPL1A, PKIB, PLEKHH1, POLR2A, PPARA, PRKAR1A, PRODH, PTN, RAPH1, RASGEF1B, RIPOR2, RNF152, RPL10, SACK1A, SERPINB3, SH3PXD2A, SHROOM3, SKAP2, SLC4A11, SLC4A4, SLC5A3, SLC7A8, SPEN, SQLE, SRD5A2, SRRM2, SUGP2, SYT7, TACC2, TNS3, TPPP, TRIP13, TUBA1A, UBXN7, UNC5B, WNK2, XBP1, YBX2, ZFHX3, ZFP36L1, ZMIZ1
Column: 41598_2017_852_MOESM2_ESM.xls-S9_ePen_1_3_adj_time-Unnamed_2
Caption: at pFDR < 0.05. The full list of RNAs is given in Supplementary Tables **S1**  Supplementary Tables S1 to S9

Paper: PMC5429854 (part 3 of 3)
